Paper: PMC8036422
Gene lists read by software from the paper's tables and supplementary files (Rummagene). Names were converted to human gene symbols, whatever the organism studied; row order is not kept.

Column: ijms-22-03635.nxml--Human_Target
Caption: instructions with a 7500 Fast Real-Time PCR System (Applied Biosystems, Darmstadt, Germany). Human primers (**Table 1**)  Primer sequencesACANCOL2A1SOX9COL1A1GAPDH
Genes (5): ACAN, COL1A1, COL2A1, GAPDH, SOX9
